Gene lists read by software from the paper's tables and supplementary files (Rummagene). Names were converted to human gene symbols, whatever the organism studied; row order is not kept.

Genes (12): RET KDR PIK3CA IDH1 SMAD4 FGFR3 PDGFRA HRAS APC FLT3 TP53 ERBB4
Column: f1000research-8-27281.nxml--Gene; f1000research-8-27281.nxml--Genes
Caption: allele coverage, allele ratio, p-value and Phred score for these mutations is shown in **Table 3**  Sequencing quality of variants found in the grade III ependymomaIDH1ERBB4PIK3CAFGFR3PDGFRAKDRAPCCSF1R, HMGXB3EGFR, EGFR-AS1RETHRASFLT3TP53SMAD4DERL3, SMARCB1

Paper: PMC7317822
